Gene lists read by software from the paper's tables and supplementary files (Rummagene). Names were converted to human gene symbols, whatever the organism studied; row order is not kept.

Genes (437): CLCN3, KCNAB2, ARHGEF9, KCNE2, PLCG2, TROAP, HTT, POMC, BHLHE22, PEX5, SNORC, GABRA4, UNC13A, CNTN1, SMARCD3, SEC16A, KCNJ6, SYNGAP1, CRH, MAPK8IP2, SCN1A, HLA-DQA2, XCL1, SLC29A1, GABARAPL1, KRT18, GDNF, PLAT, LPAR1, SKI, DCTN1, HTR2C, ATP1B2, GRIN2A, CSDE1, WNT1, GRIK2, RAB3A, KAT2A, ERBB2, CAMK2A, NOG, SLC32A1, SLC25A22, SALL1, LAMA2, CITED2, NT5C2, BLOC1S4, ARRB1, CDK5R1, CHRNA4, HAPLN4, GTF2IRD1, OTX2, DAG1, ARNT, GRIN1, CD160, GRIA1, DUSP1, GRIN2C, KCND3, GSX2, GRIK3, SYT3, GRIN3B, PRKACG, EGR2, KCNE1, GHRH, UCHL1, UBE2V2, ANKRD1, JUN, SIX1, KCNV1, TRDN, STX1B, NGFR, CCR6, MARK2, MRAP, HSP90AB1, MMP14, FRZB, RGS9, AP3M2, ATP6V1C1, CD47, HSPG2, TBX1, PAH, DRD5, EP300, PHEX, GJB1, TRAF6, KCNMA1, GRID2, CACNB4, EFNA4, KCNJ10, GLS, PKD2, RELN, NDUFS4, ANO6, COG4, CPE, LEF1, CRCP, PAX3, HTR1B, MAG, TNR, TTK, ZAP70, CBLN2, CCKBR, CLCN5, HIF1A, SIPA1L1, GRN, GSK3B, PTPRN, CASP9, FYN, STX7, CEP290, PER1, ARHGAP39, SPTBN2, PLK2, HOXB7, HSD17B2, ASPM, PLCB3, EPHB2, SMO, CHRNA5, MPO, RAB8A, SEC24D, GLRA3, HEXA, RAP2A, CHRNG, GLI2, BSN, LEP, DEFA5, HCN1, CHL1, HTR3A, GABRE, BDNF, MTCH1, ASCL1, TACC3, TULP3, NDEL1, EIF2S1, UCP2, SYT7, NRP1, GLS2, ARPP21, POU4F3, GRIN2B, AP2A2, VIP, CLN3, SEMA3F, NKX2-1, ATP10B, TPCN1, RAB11A, NOS1, TRPV2, EFNB2, NR3C1, NRXN3, CLIC5, CSNK2A1, ADGRA2, B3GNT2, CYFIP1, HELT, AGTPBP1, GNG7, TFAP2A, GNB1, CRHR1, STIL, EMX2, PTBP2, KCNJ15, NPPC, WNT3, ESR2, ADRB1, GRIN2D, GRM7, IL2RG, B4GALT5, BLOC1S1, PTK7, MEF2A, SLC6A18, WNT3A, KSR1, RTEL1, DLGAP3, EDNRA, BBS5, ROBO1, CDKN1B, AHI1, EN1, BMI1, AP2M1, SPG21, PROX1, PGAP1, ALDH5A1, SLC1A6, HHEX, DRD2, PSEN1, SNCA, CACNG2, ZEB2, BMP5, ACE, HLA-DQB1, BBS2, DPYSL2, CASQ2, GRIA3, PTPN11, ATP1A2, NLGN2, SLC6A4, TGFBR1, AGTR2, CLINT1, CCR7, MUSK, CACNB1, NECAP2, CLCN4, TACR1, SNAP91, GPM6A, KRAS, PEX13, DHCR7, IRF4, CCT2, KCNJ1, IL6ST, FXN, FBLN1, MCM6, CALML5, CRIPT, CDON, PHPT1, NELL2, DLG1, CLCN1, STIM2, SCN10A, GATA2, DLG5, OGDH, FOSB, SMNDC1, GRIN3A, YTHDC2, DLG4, CD8B, BRAF, ADIPOR2, COPA, DNER, COL4A4, LMNB1, KCNC4, FZD1, HOXD10, PRDX1, ARX, EPS8, GRM2, HLA-DPA1, EFNA3, RYK, POU4F1, NLGN3, ATP2A2, CDKN1C, F2R, GABRA5, PDE2A, SIX3, BCL2, WHR1, RAB2A, IRAK1, CACNA1A, RAB39A, SHANK3, IL6, TNC, RAX, ULK1, SLIT2, CDO1, KCNK6, H4C12, CACNA1B, TH, PRKCG, SLC8A3, CASP1, CRMP1, SLC6A20, P2RX7, PPM1A, KNDC1, ADCY8, OCA2, CUBN, FKBP1B, PTGER1, POU1F1, GRM3, TP53BP2, CREBBP, ROBO2, RET, SLC6A11, POU4F2, PAFAH1B1, CC2D1A, ATP7B, CD40LG, RIMS1, CACNA1S, RTN4, GNGT1, PCSK9, PTEN, PICALM, KANSL1, CPT1C, CLN8, AKR1C2, GBX2, GLUL, STX11, SLIT1, ESPN, GLRB, SLC11A2, AP3B2, GCLM, FGFR2, DAO, EGFR, CYP2C19, PLXNB2, LRP1, DAB1, LRRTM4, FOXH1, ALDH4A1, BATF3, GRIA2, HES1, NPBWR2, ANKRD28, APOE, PACSIN1, CACNB3, CAV1, SOS1, MRPL43, BEST3, NRBP1, NREP, AVPR2, CYP17A1, MECP2, GABRA2, GHR, TAAR5, LHX1, CLDN20, LBR, SNAP25, DST, STX1A, MT3, NOD2, STX8, DLX1, STAT1, ALOX5, PHIP, SLC17A7, CX3CR1, CHAT, BCL7B, DIAPH3, IFT172, TNFSF4, SCFD1, KCND1, SSTR1, RNF6, NFKB2, HRH3, SERPINA6, ERC2, ITGB1, BATF2, SEMA4D, RPL6, LY6H, CDC123, CELSR3, RAC2, RPL38, ATP1A3
Column: NIHMS1537448-supplement-SI_dataset_2.xlsx-SI_Dataset_S2_MAGMA-neural-gene-Unnamed_19
Caption: of 698 manually curated gene sets with a neural theme (subdivided into eight categories) (**Supplementary Dataset 2**)

Genes (433): CEND1, ID2, ALS2, SDF4, UBE2D1, GNB2, SLC17A8, ID4, CRKL, RAB14, AP2B1, HHAT, SCARB2, SLC6A12, LMX1A, ANKRD44, DNASE1L2, BLOC1S6, CITED2, SHANK3, MECP2, AKT1, BMP7, SKI, PPP3CA, ILK, MAOA, KCNE3, VDAC2, ATP2B2, GSC, CDKL5, PTGER1, PITX3, GRIN3B, CSF3, NEFM, CLDN18, ATP10D, KCNJ10, IL18, NR2F1, COL4A5, CRACR2A, DRD2, AVPR1A, CNGB3, ATG7, EFNA5, POSTN, GOT1, RYR1, PLXNA4, PRLHR, MESP1, DHRS4, STAR, ATP2A3, DENND1A, EFNB1, PLCB4, MAL, CEBPD, LEP, LYN, SMC3, NRP1, SH2B3, IRAG2, FCER1G, ADRB2, WAS, PCM1, SPEF2, EFCAB5, SLC6A15, PCNT, CAV3, FKBP1A, DACH1, PRKCE, CDK16, TBX15, RELB, FMR1, ITGAV, SDC2, ERBB3, GOSR1, BBS4, TFAP2C, CALML6, SOX2, LTA, MTPN, FZD6, KCNQ5, JPH1, APP, PSEN1, UCN2, PLCL1, NCSTN, TBX1, NCAN, ASPM, TCOF1, GAD1, DMTN, WNT3A, GRIN2A, EN1, GRIA4, IDS, SOX3, HLA-B, SMO, LAMB1, MTF1, CACNB2, SKIL, C1QA, WNT1, KAT2A, KCNJ1, GNAQ, NEDD4, RACGAP1, AFF2, ADGRA2, APLN, PRKAR1A, CAV1, CHRNB2, H4C13, ARHGEF11, SHANK1, RASGRF1, SEMA4G, CHM, AP2S1, SALL1, GRIN2C, HSPA2, COPG2, B4GALT6, ROBO2, HLA-A, KCNE1, GABRA6, HES5, TMBIM6, PLCB1, WNT5A, ITGB1, TIPE2, GRM5, GNGT2, GRIA2, SYP, GRM1, LDB1, CDK5R1, FOXC1, GDI1, MEF2C, GRIA3, QKI, GRIK4, EGR1, CACNB4, CSPG5, LRRTM1, GLI3, CDIPT, HOMER1, XRCC6, CFL1, BCR, AKAP6, HCN2, VCL, CMKLR1, EPS15, TAS2R3, RORA, KIF1A, SLC24A2, CCND2, NRGN, DLX2, PRKAR2B, DRD3, SLC1A7, DVL1, SIX1, SCLT1, OLFM2, CDK4, WASF1, CACNA1A, RUNX2, HLA-DPB1, CFD, CACNA1I, GRIN1, NRP2, P2RY2, MYL12A, TACC2, RFX4, EMX1, EDN1, DBH, GABARAPL2, HOXD13, CAMK2B, PACSIN3, GBX2, GABRG2, SLC6A17, AP2A1, NMU, GDF11, HTT, TRPC3, HEXB, CCKBR, AADAT, HIF1A, CLTA, ASCL1, HOXA1, CNGB1, ANXA2, CNTNAP1, GRIN2B, GABRG1, KCNJ16, VTI1B, BRAF, HLA-C, BCL9, SLC18A2, PTPN12, EPS8, ITGB6, F2, NEUROG2, GABBR1, SPR, C8orf44-SGK3, WDR19, APRT, PAK3, FYN, GM2A, OLFM1, VIM, DNAH5, RAB20, DNAJC6, DAB2IP, MAPT, KCNF1, HHEX, DMD, GSX2, HES1, SFRP1, CLCN5, SURF1, TNFRSF21, KCND2, CNTNAP2, CACNG8, DAB1, TULP3, DPYSL4, TAP2, FGFR2, PPM1G, GRIN2D, NOS2, PNPLA6, HTR2A, DOC2B, KCNA1, PRRX1, TGFBR2, HTR6, SEC24B, ATP1A3, POMK, MBP, EXOC6B, HDLBP, SNCG, MAOB, ALDH5A1, FOXA1, PPP1R1B, ADCY9, PTK2B, DHRS2, COPB1, GRM3, IL6, GPX1, CLIC6, USP14, GADD45B, RYK, DLG4, GSK3B, AP1G2, IL4, GLUL, ESR2, LRP2, SCNN1A, DUOXA2, BEST4, NPFF, ISLR2, CD38, GNG8, COL2A1, DVL2, UNC13A, TLX2, SYT8, DLX1, RAC1, CACNG1, ATP6V1C2, CALHM1, NR2E1, GSTM1, CCL2, SYT1, MAGOH, ITPR3, KAT6A, GRIK3, PAX2, EP300, BACE1, CASP2, VTI1A, NBEA, PITX2, ALOX5AP, IFT88, GABRD, MAPK8IP3, NHERF1, RYR2, CEBPA, COL4A1, MIA, SEC16A, POLB, EPHA4, LLGL1, MAP1B, STON1, SNCA, BMI1, GNAZ, SLC12A6, PTPRD, NCALD, ADARB2, ATP1B2, ANKRD10, MYH10, HDGFL2, TAL2, CYP2C8, HLA-DQB2, NF1, CACNA1C, MRTFB, PFN2, CBLN4, ATP1B1, RAC3, MNX1, CLN3, SERPINH1, ERF, CHRNA7, PURA, MECOM, SYNGR1, RB1, ASPSCR1, AGRN, LGI1, NRXN1, ISL1, LILRB2, PRDM8, RAB27A, GNAI3, ASPA, AP1M2, GRID2, IRF1, KCNA5, DLG1, GFI1, DCC, NRG1, SRF, CRHBP, SSTR2, EFNB3, NHLRC1, CHRNA5, GABRA5, ERBB4, CDC14B, EPHB3, CYP26A1, PHPT1, RPS6KA5, SYNGAP1, GFAP, BLOC1S5, DRD1, HLA-DQB1
Column: NIHMS1537448-supplement-SI_dataset_2.xlsx-SI_Dataset_S2_MAGMA-neural-gene-Unnamed_20
Caption: of 698 manually curated gene sets with a neural theme (subdivided into eight categories) (**Supplementary Dataset 2**)

Genes (409): TACR1, VTI1A, GABRQ, NEUROD2, GRIK4, FZD3, DCAF5, PTF1A, ATP2B2, RTN4RL1, WNT1, EDN2, SEC23B, SLC1A3, HIP1, GPHRA, EPHB2, SHH, PRKCZ, FKTN, IFNG, AKAP5, RORA, FYN, RBL1, GRIA4, OTOF, ANKRD26, VIM, RAB6B, CIB1, PEX5, AP1M1, GNB1, LLGL1, BCAT2, GRIN1, HERC1, CCNF, GRIN3A, SFRP1, CAMK2A, ARHGAP33, GLI1, GFAP, CEP19, PDE4B, CTNND2, VANGL2, LMX1A, PRLH, AQP2, GLRB, CCDC85A, SOX1, SEMA3A, DISC1, GRM1, HES1, PCNT, CACNA1I, MYCBP2, FZD7, RFTN2, EGF, CACNA1D, FEZF1, GAD2, EVX1, STX1A, GNAZ, NLGN3, NOS3, SCN1A, MUSK, DAG1, CDKN1B, PREB, NACC1, CACNB3, DAGLA, SLC6A13, LRP8, ARHGEF12, MAOA, JAK2, CAPZA2, EQTN, L1CAM, GLI3, DTNBP1, FOXC2, CHRNB1, CHRD, GRIN2A, CLDN22, NR4A3, TBX1, KAT6B, SPTBN4, AP2M1, AP3B1, PAX3, GABBR1, ERBB2, GAS1, SEMA3F, MAN2B1, MYO1D, MRAP2, CD52, GRM5, FGF13, SYNGR1, ATP11A, CLTB, RPS6KA3, ACSL4, ANKRD52, CCL3, CLTC, SYT6, MEIS1, ATP7A, FKBP1B, GRIA3, HESX1, ADCY4, UBD, CITED2, PDIA6, CD63, OLFM3, TMEM116, TH, HCRTR1, IGFBP3, NF1, DLX2, SALL1, SSTR2, CD81, DPYSL3, DRD1, UCMA, ATP2B1, GDNF, SLC6A3, RFX4, CNR1, LZTS2, JPH2, PTEN, HLA-DRA, KCNJ2, WNT7A, GRIN2C, KCNK18, FASLG, CDKL5, MAPT, SRI, RET, FGF22, HLA-DQB2, ITGAX, TWSG1, SSBP3, NFIL3, COLQ, CBFA2T2, EFNB2, KCNE1, CALR, CSF1, HSPG2, GSK3B, KIF3A, CNGB1, BRAF, GNAI1, THSD7A, DPYSL5, CLTA, GDI1, LEF1, TNR, NTRK1, KAT2A, PTPRC, ID2, CNGA3, JAK3, F3, AKT3, KCND3, FSHR, MAPKAPK5, TBXT, AOC3, IL34, SGIP1, SORT1, SKAP2, MYO5A, DSTN, KISS1, VAMP8, IL10, NRXN2, CYP2C9, LRP6, DEFA5, CLEC1B, TNFRSF21, NAPB, SOX2, SSTR3, NRP1, RTEL1, APLNR, NHERF4, AVPR1B, NGF, CCKAR, GRM2, IQSEC2, SFRP2, CNOT1, SYT12, CHN1, CACNG2, HCN3, GNAQ, NLGN1, PIP5K1C, CAMK2D, CNGA2, SLC17A5, TPI1, SLC29A1, BLOC1S1, PRKCG, ARX, COL10A1, KCNA1, LILRB1, HPRT1, E2F5, RAB34, XCL1, SPR, KCNA2, ABCC9, SLC8A2, MAP6, EFNB1, STXBP1, BSND, NOS1, PDLIM1, SOX4, GRIK5, HIF1A, VCL, RAPGEF2, CLCN2, DNM1, SS18, SERPINE2, KCNH7, ITPR1, DRD2, VASP, SPTBN2, MUC5B, GIPC1, TPCN2, CAMK4, IL2, GABRA6, NEFH, MED1, LMAN2L, CLPS, MCHR1, LHX5, BMPR1A, CACNA1A, GNGT1, ROBO1, USP46, VPS33B, PRKAR1B, GABRA1, NEK1, NDEL1, EMX2, ADRB3, FGF12, FASN, CLCN6, PACSIN3, IL17RB, BCL2, MBP, CACNA1E, GABRG2, ZDHHC15, NKX2-1, OPRL1, DLX5, ITGA1, LRRK2, RND1, KCNIP3, PSMA4, TNFRSF1A, FGFR2, AP2A2, SCFD1, JUP, APC2, GRM4, CALY, EGR2, SIAH1, CBFB, GRIK3, ATP6V1D, GABRB1, DAB2, TNNC1, FABP7, UBA52, ADAMTS20, FST, ERBB4, MED31, F2R, SYNRG, COL6A1, GNA14, CASP3, STX6, PAX2, CACNG7, HLA-DQA1, FOXF2, NPTN, DDX11, KCNF1, PLCB2, LCK, FCGR1A, UBE2E1, CACNA2D1, ASPH, KCNG1, FOXA2, PRODH2, UNG, GRIN2B, EPHA4, CACNG1, SGPL1, SCNN1B, MYH10, GRIK1, KSR1, GOT1, WNT5A, KCNJ11, PDCD4, TMED9, AKT2, PLA2G4A, TNF, PPT1, CHRM3, CACNA1H, SKOR2, LTK, SHANK2, ASPA, GHRH, GRIA1, GPR161, NPC1, HDAC4, SRGAP2C, IL6ST, RB1, HMOX1, XRCC6, LHX1, HMGCR, GPR37, NRAS, DLX1, EN2, GRIA2, AXIN2, ZEB1, LYST, SLC22A1, CD86, TSNARE1, SYT1
Column: NIHMS1537448-supplement-SI_dataset_2.xlsx-SI_Dataset_S2_MAGMA-neural-gene-Unnamed_21
Caption: of 698 manually curated gene sets with a neural theme (subdivided into eight categories) (**Supplementary Dataset 2**)

Genes (399): GCG, AP4M1, ABI1, BMPR1B, TP53, HOXA1, SCUBE2, GLI2, ALDH1A2, ATP2B2, STK11, GRIN2C, FGF14, CHRM2, AR, LHX3, GHR, STAG1, CHRNA4, NRG1, AP2S1, JAG2, CD47, WNT3, CLDN23, HTR6, GNPAT, CACNA1A, CAMK2B, P2RX2, DRD3, NALCN, COL6A2, GSK3B, RAC1, HLA-DQA2, GRIA1, CHRNA7, CYP2D6, GRIA4, IDNK, STX1B, FEZ1, CACNA1S, CACNA1G, GLI3, FGFR1, GDI1, FGFR2, WDFY3, RAB11A, CHRNA1, SLC6A1, CHRNB2, PDGFRA, DPYSL3, NTRK2, GABRB1, SLIT1, GAD1, GUCY1A2, NGFR, NOX4, CRBN, THY1, RUVBL1, HOXB8, AP3D1, AFTPH, TFAP2A, PHPT1, EPHA7, ATM, CAMK2G, PTN, SUFU, DYM, BDH1, UROC1, FEN1, STX19, CDH2, MAP3K14, VSX1, DDN, LYN, TBXT, ARHGAP35, OXT, PLP1, KCNJ10, NDE1, CPE, MECOM, SFXN3, PPT1, ENPP2, CACNA1C, ILK, NKD2, EPS8, CASP7, RYR1, FAIM2, PTPRJ, NPY5R, TCF7L2, CACNG3, EDN1, EEF1A1, STX8, RPL27A, GRP, STIL, DRD1, SHOC2, MBP, TNNI3, PRKCB, SCN1B, CAMK2A, SLC2A1, JUN, CTSK, HCRTR2, LRP2, NOG, SSTR4, FOSL1, HIVEP2, IRAG2, ARX, HTR3A, NAALAD2, POU3F2, GRHL3, HTR1A, AKT1, CD36, NOS3, KCNA2, GRK6, CPT1C, GABRG3, BLOC1S6, CYBB, FCGR2A, DTNA, IFNB1, HTT, KCNC2, PER2, GABRA2, VTI1B, RPGRIP1L, CNIH3, CNTN6, DLX5, RBPJ, GAL, EPHB2, PSMA4, CC2D2A, CAPRIN2, NR1D1, KCNH1, CPD, MYO5A, UTS2, FUS, COL11A1, PACSIN3, MCHR1, CDO1, HLA-DRA, CANX, ARTN, TMEM116, AP3M2, SCRIB, EDN3, ANO8, PSEN1, DISC1, CLN3, BAX, PLXNA4, IFT88, GRN, WNT5A, EXOC6, GLRA1, BATF, DLG1, FLRT3, BLOC1S3, TGFB2, YWHAH, PCSK4, FYN, NRXN1, GRID2, RIMS1, NOS1, CHMP5, TACSTD2, LAMA2, GNAI2, S100B, PCSK9, FGF8, PLCB3, GRM2, NFIX, ITPR2, GABRA1, MS4A2, SF3B1, EN1, NR2E1, KCNMB1, DSCAM, PROX1, CLCN7, LRP6, SCN1A, TBX15, AP3B1, SHANK1, SOX10, NKX2-2, SPP1, SLC6A9, ERBB3, GNGT2, RERE, TAMALIN, F5, GABRD, UCN3, AVP, LZTS1, FZD3, NEDD4, HCN2, UBB, CACNB4, SNAP25, GRIN2B, NR4A2, LTA, CLTC, HCN4, ASPNAT, SEMA3F, NES, CUX2, HOXD3, TSKU, VDR, ADGRB2, SFRP2, KCNJ12, FLI1, RYR3, CDK5R1, SHANK3, SHH, UCHL1, CDKN2C, ANKRD30B, FKBP1B, SCNN1D, CCKBR, KCNE1, SH3GL2, EFNB2, ATF4, CP, GRIN1, GRID1, SPTAN1, AXIN1, CLCN1, DLX2, ITGA6, ATP6V1E1, DRD2, PLAT, ATXN2, STXBP1, GRIN2A, PDE4B, LAIR1, PRKACA, RTN4RL2, LHX5, XRCC4, MAU2, MRTFB, KCNT2, MAP6, PDE4D, NEFM, ATP7A, GRIN2D, KCND2, LEP, GABBR2, NRCAM, CAMK4, PTPRE, TNR, GRIK5, GRM5, PRKAB1, SLC18A2, SACM1L, CACNA1H, SEPHS1, PAX6, MGARP, CACNA1B, LDB1, GHRHR, CYFIP1, HYOU1, JPH3, CNTNAP2, CELSR2, YWHAQ, IL13, GRIK2, KLF7, CNGA3, GRIK3, CSPG5, DCLK1, NREP, AQP3, ARFGAP1, GGA2, CXCR3, SMARCA1, RASGRF1, ATP11B, PACS1, GRIN3B, MYH10, PICK1, SIAH1, ID4, CDK4, CACNB3, HSPA8, SGK2, ATP8A2, CX3CR1, PIK3R3, SEC23A, SLC22A2, SUZ12, TNFRSF1B, KNDC1, SLC6A19, MSI1, HES1, AP2B1, CRH, PCLO, CCR1, KCNG1, CASP3, MMP9, SOX11, SOX1, GABRB2, SEC24B, MYO7A, FGFR3, PHF7, SRF, KCNF1, ETV5, MDK, KCNJ3, RELN, MLXIPL, FGF2, SV2B, IQGAP2, AKT3, HLA-DRB1, KIAA0319, TNFSF11, BMI1, GRM3, NHERF4, NSG1
Column: NIHMS1537448-supplement-SI_dataset_2.xlsx-SI_Dataset_S2_MAGMA-neural-gene-Unnamed_22
Caption: of 698 manually curated gene sets with a neural theme (subdivided into eight categories) (**Supplementary Dataset 2**)

Genes (393): NRXN3, STMN2, DLGAP3, ATP11C, NAA25, NEUROD4, HECTD1, POGLUT1, BHLHE22, AVPR1A, ERCC6, SLC6A2, HTR2C, MAD1L1, TRAFD1, INPP5J, KCNMA1, ALS2CL, TRIM36, COL6A3, BBS1, LMNA, ADNP, CHRNA4, CGA, SDC2, TBX6, FKBP1A, GRIK5, SSBP3, DLX1, KCNH2, QRFP, PRKX, CYP2J2, DPYSL2, BLOC1S2, HNF4G, CIITA, FOS, DST, EGFR, CENPA, SOX11, GDI1, DGKB, CC2D1A, GRPR, TFAP2A, TNNT3, POR, GLI1, POMGNT1, FGF13, HTT, CD40LG, CXCL10, GRM2, ITM2B, TGIF1, KCNJ14, NMUR2, PEX2, NF1, EFNA2, CERS1, HSPA2, PPP2R2D, DAD1, CACNA2D2, IFT80, PRKACB, EPB41L3, SPTBN1, GABRP, BLOC1S4, CYBA, EDNRB, CRHBP, GABRA5, SHANK2, DRGX, TRPV1, PPM1A, LMX1B, NPR2, OXTR, ZIC2, EDNRA, NME1, RAB3A, GHRL, KIF5B, SV2A, YWHAG, TIAM1, DPYSL4, ADAMTS20, AP2M1, PARK7, ARHGEF9, MECP2, CNIH2, NTRK1, AMDHD1, GNAI3, MDM4, DDR1, EMX2, SPP1, UNC5C, SIRT1, VLDLR, SSTR5, STX7, SMO, MICA, TCTN1, NKX2-8, GLRA2, FAAH, YWHAH, SCYL1, BAG6, GFAP, PTEN, CACNG1, WNT5A, CD38, PCSK9, HOOK3, SLC6A18, PRKACA, SNCA, HCRT, PDLIM5, DRD4, TNFRSF19, MAP1B, ATP7B, GABRA1, ZEB2, GSTM1, CHRNB2, NPY1R, GRM5, PAPSS2, CLCN3, SHH, GRIP1, ZDHHC6, SNAPIN, HSF1, PROX1, CACNA1D, GRIN2B, CAMK4, GRID2, LBX1, KCNS1, FGFR2, SEC24A, NEUROD2, VAV3, SYNDIG1, CACNA1G, HSF2, PLA2G6, SKI, RAB8A, CALY, LMCD1, GUCY1A1, CHRM3, CFL1, NTM, NOS1, TDO2, HNRNPF, LRP6, LAMA2, CACNA1B, PRLR, LYST, RFX4, MCHR1, ARCN1, SYP, TNXB, ANXA6, HGSNAT, NAPA, NAB1, NRTN, RYR2, NR2E1, GRIK2, SLIT2, GRIK1, ATP2B3, HRAS, DSC2, EPHB1, ELP1, IHH, CNTN2, F2R, KCNJ4, YKT6, NRP2, CBLN1, CHRNB4, MET, TP63, GOPC, SNAP91, AXIN1, KCNA3, IL15, VPS33B, CLDN3, CDK5R2, KCNIP2, SEC23A, NOTCH1, GABRA2, SUMF1, GNAS, SCN10A, CLDN19, MAP3K11, LEPR, HIF1A, EYA1, CRK, HPRT1, NRXN1, KCNG1, TAL2, DAPK1, TGFB3, UNC13A, UCN, TNC, PDE2A, DRD3, LIMK1, GABRB2, HTR3B, PDCD1, ATF2, SP3, SYT2, MKKS, ROBO1, F8, CHUK, CACNB2, STARD13, OPRL1, PTGS2, FYN, MTUS2, KCNJ10, GPR143, FLT3, ARAF, PTPRS, NOS2, GRIN1, KCNH1, PDE4B, NPTN, MUC16, SOX2, SNX17, INPP5K, CHRNB3, SCN5A, TH, ESAM, GRM7, POU3F3, CAMK2G, GSTM2, SYNCRIP, FOXG1, PICALM, TNFRSF1A, KIF3B, KIT, CANX, CATSPER3, PACSIN3, JPH4, TACR2, KAZALD1, FXN, PTPRD, SLC6A3, EFNB3, SLC18A3, CTLA4, CTSZ, NTRK2, STIL, BMX, PMP22, AKT2, CAPRIN1, CACNB4, HLA-DRB1, LAMB2, SRCIN1, RERE, GLB1, ATP6V1E2, BDNF, SCNN1G, BCL2, CXCR4, KCNJ11, CLCNKA, ITPR3, GDNF, KCNMB2, LILRB1, GLI3, CNTFR, SYTL2, SCN8A, ILK, IFNG, STAT2, CASP9, EN2, GABRB3, KCNJ6, SLC17A7, CAMK2B, ARID3B, GRIN2A, AP1S3, BMERB1, PDE4D, TRPC1, CCR3, NGFR, MAP4K1, KCNF1, NRDC, UBC, ALOX12, AGTPBP1, HDAC2, CLCN2, CAMK2D, MTPN, HTR2B, SMAD3, GNB1, OXT, GRIA2, KCND2, CAV1, GRM4, CACNG4, EPHA4, RPS6KA5, ERF, EIF4E, HLA-DQB1, ANKRD63, CAPZB, ATP1A2, KCNA1, GRIA1, FGF8, CACNA1C, DLG2, CNTF, CSF2, DKK1, CNIH3, DLX6, TUBA1A, SLC9A1, SLC32A1, ANKRD36C, GRM6, MSX1, FAIM2, GGA3
Column: NIHMS1537448-supplement-SI_dataset_2.xlsx-SI_Dataset_S2_MAGMA-neural-gene-Unnamed_23
Caption: of 698 manually curated gene sets with a neural theme (subdivided into eight categories) (**Supplementary Dataset 2**)

Genes (387): GABRR1, NAB2, TNFRSF1B, SCARB2, ULK2, HTR2B, GRIK2, HAPLN1, SKOR2, MAP4, PSAP, EXOC4, HTR6, WNT3A, GRIK3, CAMK2D, ANKRD36C, SPTBN2, ACTL7B, GLI2, GRM3, HHIP, KIF1B, VAMP3, CDK2AP1, LGALS1, CLN8, GNAO1, ISL1, CHRNG, ACE, PDE4D, STX4, CCKAR, EPS15, MAF, AVPR1B, CHD7, KCNA10, CNIH2, WWC1, RND3, THY1, NOS1, VEGFA, GRIA2, GPR37, TERT, SLC6A17, CLCNKB, EPB41L5, PFN2, KCNK3, HTR2C, UCP2, GAD1, BLOC1S6, KATNA1, KIF3A, MECP2, GABRB1, SLC18A2, PICALM, CEND1, LRP8, RAB3B, MAP1B, CEP83, STK4, MLLT3, VAMP4, SKI, SMAD1, CYBB, DSG2, OXTR, DYNC2H1, GAS6, DDIT3, HSPG2, TUBB2B, STX12, HRH1, NTRK1, ABHD12, EYA1, CHD3, SLC30A1, RELN, BCL2L2, FGF3, SMO, KCNH2, FGF17, SEC24A, HPCA, VARS1, BLOC1S3, MAOA, GSK3B, FGFR1, TLX1, GUCY1B1, ZNF423, KCNG2, ROBO2, DDOST, DPYSL2, GFRA3, AP2S1, COG3, SALL1, TYRP1, PDCD1, LAMA2, GGA1, PRDM8, FCRL6, NPR3, OTC, C16orf54, TSHR, BTBD9, GFRA2, GABRD, GABRA2, STAR, ERBB3, EN2, BRAF, FGFR2, IL18, UNC5C, THRA, ADGRG1, CAMK2A, YKT6, OPHN1, CACNG8, IL6, NDST1, PRKCA, FGF8, TRPC3, GIMAP5, WNT3, HCRT, ELP1, XCR1, GRM7, TFRC, ASCL1, C2CD5, CHRNB2, EPHA1, LAMC1, GRIN2C, RYBP, ALDOC, ROBO1, WNT5A, TRIB2, NPY, NCALD, PTCH1, HRC, TACR2, PCDH12, DRD4, FKRP, GATAD2B, CHRM4, AMBRA1, TRAT1, TMPRSS12, GRM5, TGFB1, ATP1A3, BSX, GDNF, CHRM5, FZD3, GFAP, PTPA, FKBP8, NRCAM, CD52, CATSPER4, DRD5, KCNS3, OPRK1, CYP4X1, PTGS2, GRIN1, SLC22A2, FKBP1B, CPLX2, COL1A1, GABRB3, CLCN3, PARK7, SRF, TP53, MED12, EZH2, MAPK8IP3, SLC29A1, HTR1A, EGF, FBXW7, MYADM, VKORC1L1, GCLC, CCND2, CDC42, EEF1A2, KCNK1, ALOX15, CNTN2, COL6A5, ATP2B4, OAS2, GNB1, DLX2, ZP4, CLTC, GPR143, NOTCH3, MAG, UCHL5, SYT1, ARHGEF9, NRXN1, MUC17, NKX2-1, RLN3, DLL1, CACNA1D, DHCR7, SYNRG, HPCAL4, CNP, GRIP2, DRD2, DAB2, EFNB2, ATP6V1F, SLIT2, SLC2A3, FYN, MGAT1, EPHB1, KCNJ15, NETO1, GRN, SYN2, RAB3GAP1, HOXA1, NOS2, KCNJ5, MYO5A, CHRM2, GLRB, MYH10, OXT, SLC38A2, TSEN2, WWOX, SLC17A6, NOG, CAMK2G, CAST, SLC1A3, PKD2, CCL3, PRKACG, GRIK1, PSPC1, KIRREL1, NLGN1, GRIN2A, F13A1, CHRNB4, CASP3, KCNJ10, KCNA1, ADIPOQ, LRRC27, HPRT1, CFL1, KCNJ1, PAX2, SLC5A7, VTI1A, NF1, NSF, DCC, FOXC1, SEMA7A, TGFB3, ATXN1, PRNP, NEIL3, NAGS, CD44, CACNG5, AQP2, CASK, BBS2, CACNA1C, HESX1, CLIP2, BRS3, ATR, F2RL1, TSG101, CNTFR, CACFD1, TLX3, RYK, CD36, CCR5, EPHB2, GRM4, HTRA2, VAMP2, MMP9, AGK, KCNA4, SHH, CACNA2D2, DNAJC6, MUSK, DLG3, DNMT1, SOSTDC1, CX3CL1, TFAP2A, TBXT, CACNA1A, RIMS1, BACE1, CLDN4, AP3S2, HTR3C, DRD1, MAP2, ATP12A, CASR, HLA-DQB2, TRAF6, AKT3, AP1M2, NRP1, FEV, TRPM2, PRKACB, IRAG2, RORA, HDAC2, TRAFD1, WNT1, CALB2, CCR4, NSG2, PTPRZ1, SEZ6, HOMER2, NAE1, CLCN7, SHANK3, SYT6, TRDN, CDC23, GIP, HES1, NR4A2, PIK3R5, KCNG1, AIFM1, OR2B2, FBLN1, RAB4B, PIAS3, ANKRD9, LRP6, HCK
Column: NIHMS1537448-supplement-SI_dataset_2.xlsx-SI_Dataset_S2_MAGMA-neural-gene-Unnamed_24
Caption: of 698 manually curated gene sets with a neural theme (subdivided into eight categories) (**Supplementary Dataset 2**)

Genes (372): HRAS, VEGFC, SNRPA, ATG7, NR4A3, SYP, DICER1, CCND2, MAPK8IP1, PRIMA1, KLK8, PTPN9, GRIN1, GRM1, B4GALT2, NOS1, AP3M2, IQGAP2, COL11A1, GAD2, TGFBR1, CBLN1, CLIC1, SOX10, SLC29A1, DLG4, PRKCB, SCN1A, JAG2, LSAMP, DFFA, CHRND, PSEN1, SLC5A7, STXBP5L, NEK1, NOG, SPTBN4, GRM4, CPLX3, GDNF, BACE2, TLX2, HOXA2, STEAP2, GRIN2A, FGF3, SHANK3, DCLRE1A, COL6A6, GRIN2D, NEDD4, WASF1, HCRTR1, HLA-A, OTP, CSF1, ARHGAP35, PTK2, IL13, GRIN2B, EPHB3, SEMA3A, DRD2, PKD1, KCNH1, CLCN3, DYRK1A, FOXG1, TSC1, GAS6, FEZF2, MCHR1, PHOX2A, LDLRAP1, OR2B6, GRM8, HLA-DRB5, CILP2, GCM2, GRM6, RAB3A, AVPR2, C3, FZD3, EPHA2, SLC12A5, KCNJ2, GAL, TGFB2, NF1, PRKACG, GIT1, RAF1, AVPR1A, BDNF, ITGB1, VAMP2, GABARAPL1, GABRR2, DOLK, ASIP, TCF3, CAMK2G, SV2C, NEIL3, SYT1, BLOC1S6, HRH2, ATP6V1G1, STIM2, BBS4, GJB6, LMO4, IFNGR1, RAB11A, VAMP5, OXTR, HLA-DRA, BAD, CEP120, YTHDC1, HIF1A, PAX6, ITGAV, CLCN2, NFIB, DNMT3B, SLC18A3, MOG, HDC, APH1A, LRRK2, TRPV4, ARHGEF9, NRXN1, KCNJ6, GNAQ, KCNN2, ATP1B2, CA11, GABRD, NR2E1, CACNA1G, LMNB2, YWHAQ, VPS13A, CACNG6, GNG2, GJA1, OLFML3, IREB2, CCL19, FGFR2, CLIP2, DISP1, WNT5A, ERC2, MYD88, ATP6V1D, LBX1, CASP3, TNR, PRKX, EFNB3, TH, AIFM1, PLCG2, MKKS, GNAI1, F2RL3, RYR3, GLI3, PIP5K1C, WWC1, ATP1A1, CHRM5, H2AC8, FCGR1A, CNTN2, GATA3, MYO1A, DNAH5, SLC6A1, MMP14, MDM2, SERPINE2, SOX4, CDKN2D, SCN8A, PLK2, GABRA2, CD47, ANK2, ARHGAP42, PKD2L1, HTT, MRTFB, SHH, PFAS, LMX1A, HES1, DRD3, MYH10, LMX1B, NKX3-2, HOXB1, SUFU, GCLM, SLC18A2, UFL1, GATA2, DRD4, PTPN11, EGR2, NODAL, SCARB1, CNR1, MESP1, KCNJ1, VLDLR, GPR85, SEC24A, KCNMA1, SNTA1, HDAC2, AGTPBP1, RHOU, STMN1, SNAP25, NPAS2, PLCD4, VPS13B, POU4F1, EPHB2, CHD2, FIMP1, DOCK7, GLUL, LRP2, ATXN2, IL6, TMED2, CDK5, TRH, LATS2, LEP, GNAL, WNT11, DLX5, KCNA5, GABRA3, NRXN2, GLRA2, PGK1, GRIK3, ILK, CAMK4, ESR1, VPS33A, COG7, HTR3D, LAMA5, GLB1, CACNA1E, CACNA1A, NTRK2, CDK5R1, IGF1, MAPK3, BATF3, COPE, SEMA3C, FYN, ERBB2, CHP2, SSBP3, UCHL5, LYN, HTR2B, OAS3, RPL38, CLN3, TACR1, OPRL1, P2RX7, KCNA2, WNT1, PRKACA, TFAP2C, MAPK9, DGKH, CACNA1B, GRIK1, VEGFA, MAP1B, GHRL, DCLK1, RUNX2, NFKB1, MTOR, ITGA7, CACNG3, DNASE2, PPP3CA, PDGFA, SLIT2, FES, SUMF1, DKK1, CLCN4, UNC13D, USP15, GCG, COL2A1, FGA, CRHBP, GABRE, NAPA, EXOC6, FOXC1, SEMA7A, MYCN, KLF7, NCF2, TACC1, CPLX1, CCKBR, SLC1A1, F3, SOD1, ARPP19, AKR1C3, SUZ12, HLA-DQB1, TFAP2A, NDRG4, DSP, GIP, OXT, ALPG, TERT, SNCA, SSTR1, FKBP1A, GRIA2, LEPR, DDC, IFT122, LHX5, ANKS1B, GABRA1, P2RX1, CALM1, HOMER1, NTF4, PGAP1, KCNG3, CFL1, GRIK2, CDC16, SIRPA, KCNJ16, AP4B1, VWC2, CACNG5, NRP2, TP63, CCR5, ADGRL3, MC3R, CASP1
Column: NIHMS1537448-supplement-SI_dataset_2.xlsx-SI_Dataset_S2_MAGMA-neural-gene-Unnamed_25
Caption: of 698 manually curated gene sets with a neural theme (subdivided into eight categories) (**Supplementary Dataset 2**)

Genes (363): HLA-DRB5, KCNH2, HSPA5, ROBO2, C2CD3, APH1A, CACNA1H, GRIN2B, PURA, HCRTR2, MADD, BRAF, SYT11, INPP5A, GNAS, MAP3K7, B4GALT2, AP3B2, SYTL2, GABRE, DCSTAMP, SERPINE2, NTRK2, SOX11, NTN4, ENG, ATF5, RBPJ, NFKB1, TG, SYN3, GRIA4, COL5A2, NLGN3, DLX6, ARAP3, NFIA, MYLK, CCL21, BUB3, SPATA13, GTF2I, POGLUT1, PRKCG, AKAP6, MATN2, SOD2, AGO2, GRIN3A, CREB1, NUMBL, MAPT, TMED10, CLCN6, FOXC2, CASP2, MS4A2, TBX1, WNT3A, PRKCE, C17orf78, TMED2, DOLPP1, ASIC3, CAV1, ROR2, LRRC7, GLRA1, ITGA6, SIX4, NPY, SNAP25, TP53BP2, STXBP1, HOMER2, EPHA3, P2RX7, OXT, F7, CASR, GRIK2, GNA11, KCNC3, KITLG, CAMK2A, CDH5, GAS1, TLR2, HIRA, SLC1A2, DVL2, FGFR2, PTPRZ1, C8orf44-SGK3, RYR3, CLOCK, RAB9B, TTL, SCARF1, ATP6V1G2, HIP1, GABRA4, GPI, CHD7, CYP11B1, KIF1B, CCR5, PREX1, UNC13C, DRD2, NTF3, PCLO, CP, SPEF2, STX12, GRIK4, GPM6A, FZD6, L3MBTL1, PHEX, TUB, MAL, NAE1, CHP1, NLRP1, CACNA1B, HLA-DRB1, WDR19, GRM7, DCLK1, PPT1, CHM, RTN4, SLC6A2, NKX2-1, FOXC1, HCN2, KCNJ6, SLC31A1, GHSR, IRF4, WNT7A, SRGAP2, NPFF, SCFD2, KANK1, HDGFL2, CLIC2, CCR6, HPCA, PLN, MEF2C, SLC6A4, TGFB3, ISL1, CCND2, KCNJ3, GABRG1, LRTOMT, RET, IGF1, LIMK1, KCNN2, COPZ1, CD69, SLC18A2, DUSP1, RB1, HRAS, AP3M2, ANPEP, MAOA, NODAL, KCNA6, CNNM2, LYNX1, SHISA6, MARCKS, NFIC, BMI1, WNT3, SCN1B, TGFB1, FGF2, XPO1, GABBR1, MYD88, TGFBR2, RYR2, SNCA, NOS1, VWA8, HOXD4, COL9A1, KCNA1, NMU, TGIF1, SNCAIP, KAT6B, MGLL, BCL2, PRKCZ, NDUFS1, SYNGAP1, IL6, KCNG4, HES1, ARHGAP44, GHR, NBEA, CLCN5, LAMP5, KRAS, HTT, CHRNE, CCR1, AVPR1B, CLN3, PAFAH1B1, RIPPLY3, E2F5, KLF16, NAP1L2, UCHL1, GFRA3, CDK5R1, NRGN, CSNK2A1, NES, SH3PXD2B, EPHA4, KALRN, CACNG7, NF1, GLRB, GNAZ, CACNG2, CHRNA4, LDLR, CRHR1, GTPBP4, PICK1, NOTCH1, ITGAV, SNPH, PRKAR1A, NCAN, SCIN, CNTN2, CRBN, TNC, CACNG4, POU4F3, TCTN1, EN1, CYFIP1, SHANK1, CD74, PAPPA2, CFL1, MYO6, CCNF, KCNJ9, CELSR3, CACNA1C, KCNK12, GRIK3, OXTR, COL4A1, ITPRIP, SSBP3, NPY2R, CDC42, CAPRIN1, KNDC1, SH3KBP1, CSMD1, ERBB3, HDAC2, LRP2, CXCL8, ATP2B2, NRXN1, GCM2, NRP1, USP13, SPOCK2, PHOSPHO1, GFAP, TNR, FOXI1, STX1A, PPP1R14C, SMAD4, DISP1, DMBT1, ARL3, WNT9A, ASL, GABRA2, TUBB3, GRIN2A, SMO, SLC6A1, SMARCC1, SEMA4A, COL11A1, MAPK8IP2, HTR3E, FEV, ITPR1, PKD2, MYO5A, MMP16, MAG, TOR1A, CACNA2D1, KCNJ2, HLA-B, DNM1, HSP90AA1, PLA2G4A, CELSR1, UNC5D, FBXO33, SRGAP2C, PLAT, ATP1A3, OPRM1, KCNA3, IQGAP1, PTPN11, GBX2, GRIN2C, ILK, SNAP91, ARX, AP3M1, GABRA3, DNAJC9, GRIN1, NHLRC2, CDKN2C, CBFB, CHMP2A, FGB, SSTR2, BDKRB1, BBS1, ATP1A2, NTRK3, PBX1, LPAR1, EGFR, DSCAM, DNM2, GK, SRR, PGF, TACR3, MAP2, FOXA2, TSC2
Column: NIHMS1537448-supplement-SI_dataset_2.xlsx-SI_Dataset_S2_MAGMA-neural-gene-Unnamed_26
Caption: of 698 manually curated gene sets with a neural theme (subdivided into eight categories) (**Supplementary Dataset 2**)

Genes (361): ITGB8, SLC6A3, FOXB1, CAMK2B, NDEL1, DSCAML1, CNTNAP2, GALR3, INSM1, KCNA2, PTK2B, TNFRSF1A, DNMT3B, SYNDIG1, DICER1, EXOC4, SRF, GABRA4, SOX2, GLRB, ITPR2, RELN, PTEN, MARK2, CDK5R1, IFT88, SCN2A, SCLT1, CD151, GRIN2A, SNAP23, ATP6V1G3, EPHA7, CYBB, PPIF, FKBP1A, MARCKS, HSPG2, DNM2, INPP4A, KCNV1, MSX1, ISL1, GCLC, DTNBP1, ID2, CELSR1, CEND1, SALL1, TKT, NRN1, ISL2, SNAPIN, NPY2R, COL11A2, KSR1, EN1, NIPBL, KCNC4, MAP1B, SEMA7A, KANK1, VAX1, DAGLB, MAGOH, GABRA1, GRM1, ATP1A3, SSTR1, INTU, CACNA1A, CTNNA2, COPG1, UNC5B, MECP2, CELSR2, BDKRB1, SMO, TRPC4, CADPS, FLT1, CLCN6, MAPT, PIP5K1C, ATP1B2, PRKCZ, IDUA, PTBP2, RAG1, NR2E3, MC2R, ATP7A, RNF40, RASAL1, MATN2, XCL1, NPAS4, RNLS, CRK, GRN, GNB1, KCNJ1, KCNN3, HLA-DPA1, HSD17B2, GNAI2, SIX1, TANGO2, RAB11A, BLOC1S6, MBP, COL9A2, GRIN2D, SNCA, LHX6, KDM6A, FOXD3, AP2M1, BATF2, GRM8, FOXC1, TCOF1, VWC2L, INPP5J, SLC24A2, PPP1R9B, BCL2L1, SHANK1, DUSP1, FAM162A, GRIK2, DDC, ARHGAP5, GRIN3B, BDNF, KDR, CCR3, FGF22, RORA, GABRB1, ELAVL4, KCNH1, NR2E1, GRHL2, PLAT, NDUFA13, FMR1, DAB1, SMARCA1, PIK3C2A, AOC3, AP3B2, LRP8, NOTCH1, MNT, FGF7, KCNJ4, CNGB1, COMT, OPA1, PTHLH, SPG7, DMXL2, CDH2, FKBP4, SOX17, LGI1, CHRNA5, GNAQ, FOXP4, PMAIP1, PPP1R1B, AIFM1, HTR1B, LYST, KIF2A, PPM1A, CACNA1I, TBC1D23, PTGER1, EMX1, KIF17, FGG, STON1, NLGN1, SP4, NTRK2, NCDN, PLA2G4A, TDRD1, GNAL, CAV1, HTT, ADIPOR2, CNNM2, LDLR, GLI2, TRPV1, MAX, GNAO1, KCNA4, SHANK3, MAOA, ITGA5, NRTN, CACNA1D, CHMP2B, ABR, APH1B, WNT3, KDM1A, SNCAIP, NFIX, AKT3, ERCC8, PAX6, GJA1, WNT5A, NR4A2, GLI3, CISD2, PALM, PAH, ZNF513, DHCR7, FARP1, BDKRB2, ARSA, HCN4, SLC6A11, WASF1, CHD7, FGF8, ALCAM, NOS2, NBL1, GABRA5, KCNJ3, ERBB4, PDCD1LG2, TWIST1, NLGN3, NKX2-5, MTMR2, KAT2A, MTPN, YWHAZ, CACNG8, STK4, CLDN11, S1PR1, PINK1, NFKB2, GABRG1, FOLR1, CADPS2, CXCR4, IL1RAPL1, TMED10, PRKAR1B, OGA, WNK1, SLIT2, POLRMT, GRIN2C, PRLHR, GRIN1, MED1, CHRNG, GLB1, APBA1, MAPK1, GABRA3, CSTB, EPHA4, DVL1, EEA1, GALC, TP53BP2, GRIN2B, CASP3, P2RX3, PKP2, EFNA3, SH3GL2, BBS2, SLC1A3, MAPK8IP2, IFNAR1, CHRNA7, DPAGT1, ADGRG1, IGF1R, OPHN1, GBX2, GABRA2, GRIK5, ATF2, POMT1, UBE3A, GLRA2, ALK, CDK5, PRKACA, SYT8, DMD, LHX1, NOS1, SHROOM3, CREBBP, ZFYVE9, BBS4, NSF, CDKN1C, CNOT3, CABP1, NRG1, PRKCI, STX1A, GATA2, CACNA1E, MDK, SETBP1, CNTF, CDO1, KCNA7, LRRN3, RXRA, OTC, GABRG2, SCARB2, NKX2-2, CACNG4, OXTR, HLA-C, MAP2K1, EFNA5, MYO7A, CCR7, CACNB3, TRAF6, ULK1, TLR4, NKX6-2, PSMC3, KCNC3, GRIK4, ATG7, CRHR1, FGFR2, CUL7, HOMER1, EGR2, LAMA5, PLG, ITGB6, SPTBN2, COPE, CREM, STXBP1, SLC25A5
Column: NIHMS1537448-supplement-SI_dataset_2.xlsx-SI_Dataset_S2_MAGMA-neural-gene-Unnamed_27
Caption: of 698 manually curated gene sets with a neural theme (subdivided into eight categories) (**Supplementary Dataset 2**)

Paper: PMC6778520 (part 3 of 22)
